Paper: PMC4392788
Gene lists read by software from the paper's tables and supplementary files (Rummagene). Names were converted to human gene symbols, whatever the organism studied; row order is not kept.

Column: 13287_2015_4_MOESM2_ESM.doc-0-Gene_product
Genes (12): DDX4, NANOG, TERT, PRDM1, DPPA3, STRA8, POU5F1, ZP3, SOX2, DAZL, ZP2, GDF9
